Paper: PMC10017517
Source: Rummagene, which extracts columns of genes from supplementary tables. Genes are given as human symbols even where the study used another organism, and not in the table's order.

Column: 41586_2023_5770_MOESM7_ESM.xlsx-Sheet1-target
Genes (7): IFITM10 FH CSF3 CCL20 AREG CCL2 IFI16
